Source: Rummagene, which extracts columns of genes from supplementary tables. Genes are given as human symbols even where the study used another organism, and not in the table's order.

Genes (24): PIEZO1, ASIC2, KCNK1, KCNK10, KCNK4, TRPC6, ASIC3, PIEZO2, KCNK2, TRPA1, TMC1, PKD2, TRPV2, TMIE, TRPV1, TRPC3, LHFPL5, ASIC1, TRPM7, KCNMA1, TRPV4, PKD1, TRPC5, TMC2
Column: EPH-109-66.nxml-TABLE_2-Unnamed_0

Paper: PMC10988671
